Gene lists read by software from the paper's tables and supplementary files (Rummagene). Names were converted to human gene symbols, whatever the organism studied; row order is not kept.

Genes (178): ABCA8 ABI3BP ACO1 ADARB1 ADGRA3 AK5 ANGPT1 ANKRD29 ANXA10 AOX1 ARHGAP29 ATOH8 BCHE BDNF BEX3 BMPER CA12 CACNA2D1 CACNG8 CAVIN2 CCN1 CD24 CDC42EP2 CDC42EP3 CDK4 CFH CIITA CITED2 CLMP COL1A2 COL3A1 COL8A1 CPA4 CPED1 CRIM1 CTSB CTSC CXCL1 CXCL2 CXCL3 CXCL8 CYP1B1 DCN DKK1 DPYD DSEL DUSP1 DUSP4 EBF3 EEF1A1 EFEMP1 EGR1 EHD2 EMP1 ENC1 ENG ENPP2 EPHA5 ERLIN1 ERRFI1 EXT1 F3 FAM3C FAT4 FGF7 FJX1 FSTL1 FZD1 GALNT15 GALNT5 GAPDH GAS1 GASK1B GLIPR1 GNG11 GPC6 GPRC5A GRAMD1B HEG1 HLA-DMA HLA-DPA1 HLA-DRA HLA-DRB1 ID2 IGFBP3 IGFBP4 IGFBP6 IL1B IL33 IRS1 ITGA4 KCNK2 KRT34 KRTAP1-5 LAMA3 LAMA4 LAYN LDHA LIF LIMA1 LUM MAT2A MEDAG MFAP5 MMP1 MOK MOXD1 MT-CO1 MT-CO3 MYOF MYPN NABP1 NCKAP5 NEFL NEFM NMT2 NPTX1 NR2F2 NR4A2 NTN4 OSR1 PALMD PCDH7 PDE7B PEG10 PGK1 PHLDA1 PHLDB2 PIEZO2 PKM PLAT PLPP3 PRSS23 PTGES PTGFR PTGFRN PTX3 RAB27B RALGPS2 RGMB RPL13A RPL3 RPS2 RPS4X RPSA S100A4 S100A6 SASH1 SEMA3A SERPINB2 SHISA2 SLC14A1 SLC16A7 SLC25A6 SLC39A10 SMAD3 SOCS5 SOD2 SPARC SRGN SSTR1 STAT1 STC2 STEAP3 SYNPO TEC TERT TFPI TGFBR2 THBD THBS2 THSD4 TM4SF1 TMSB4X TNFAIP3 TNFRSF1B TUBA1B UGCG
Column: 41419_2021_3737_MOESM11_ESM.xlsx-Table_3_-_R116P_OE-Unnamed_8
Caption: The top ten hits are shown. Related to Supplementary Fig. S5 and Supplementary Tables **S4**  Table S4

Paper: PMC8102500
